Paper: PMC7069589
Source: Rummagene, which extracts columns of genes from supplementary tables. Genes are given as human symbols even where the study used another organism, and not in the table's order.

Column: dddt-14-1041.nxml--Gene
Caption: Mix (Roche, Beijing, China), cDNA template, and gene-specific primers. The primers are listed in **Table 1**  Primers Used for qRT-PCRKLF6ATF4ATF3CHOPGAPDH
Genes (5): ATF3, ATF4, DDIT3, GAPDH, KLF6
